Paper: PMC10513442
Gene lists read by software from the paper's tables and supplementary files (Rummagene). Names were converted to human gene symbols, whatever the organism studied; row order is not kept.

Column: Table_1.DOCX-0-Gene_ID
Caption: expression values (RPKM) of the top 100 upregulated and downregulated genes are indicated in **Supplementary Table S1**  Click here for additional data file
Genes (145): AADACL3 ACER1 ACP7 ACSM1 ACY1 ADGRL4 ADIPOQ ANO7 ARHGAP40 ASIC3 BICDL1 BORCS8-MEF2B C8orf44-SGK3 CCDC169-SOHLH2 CCL21 CD302 CD69 CDO1 CEP57L1 CH25H CHRFAM7A CLMB CMBL COL6A5 COMMD3-BMI1 COX20 CPA3 CPLX3 CST6 CTSV CYP2D6 CYP4F2 CYP4F8 DLX5 DOCK11 EGFL6 EGFL8 EXTL1 FABP4 FAM133B FAM229B FAM241A FAM47E-STBD1 FGF7 FHL5 FKBP7 FOLR1 GAL3ST2 GIMAP1-GIMAP5 GLYAT GLYATL1 GMFG GNG11 GNG2 GTF2H2C HBG1 HBG2 HELT HSPE1-MOB4 HYI ICA1L ITGA2B ITIH6 KCNE5 KCNJ18 KCNJ8 KCNT2 KLHL31 KLK6 KLRC4-KLRK1 KLRG2 KLRK1 KRT2 KRT4 KRT9 LEPR LIPH LYVE1 MAGEA11 MEF2B MFAP5 MMD MME MMRN1 MNMIP1 MUC19 MUSTN1 MYBPH NAP1L5 NDNF NUP35 OGN P2RY11 PADI4 PCOLCE2 PDE3B PDF PDGFD PGLYRP4 PHOSPHO2-KLHL23 PLA2G5 PLAAT5 PLN PNPLA5 PRB3 PRKAR2B PRR4 PSAPL1 PTGES3L-AARSD1 RAB40A RAB5IF RBAK-RBAKDN RBP7 RORB RPL17-C18orf32 RPL39 RUMY1 SCHIP1 SCO2 SEC14L3 SEC14L6 SGCB SLC22A31 SLC26A8 SLC35F4 SLX9 SPRR4 ST20-MTHFS STIMATE-MUSTN1 SYPL1 TG TGM3 TGM5 TICAM2 TJP3 TLR4 TMEM183A TMEM47 TNFRSF11B UBQLN3 VSIG4 WFDC2 ZNF285 ZNF559-ZNF177 ZNF816-ZNF321P
